Paper: PMC12410371
Source: Rummagene, which extracts columns of genes from supplementary tables. Genes are given as human symbols even where the study used another organism, and not in the table's order.

Column: CTM2-15-e70418-s002.pdf-10-ENSEMBL; CTM2-15-e70418-s002.pdf-10-SYMBOL
Genes (23): GNA15 ABCF2 VCL SNAI2 TNMD PKM RIPOR3 NOTCH3 ZFP64 ENO1 ZC3H3 UTS2 MEOX1 HOXC8 CCDC124 NAV3 TRIP13 UPF1 TMEM161A TYMP HOMER3 WIZ RFXANK

Column: CTM2-15-e70418-s002.pdf-11-ENSG00000075618; CTM2-15-e70418-s002.pdf-11-FSCN1
Genes (20): AP1B1 FAP P2RX6 NID2 HMOX1 FSCN1 DLD ACTB NRCAM MAPK1 LZTR1 CRKL PES1 PUS7 SLC7A4 AARS1 RIMS1 CRYBG3 PPIL2 DAZL

Column: CTM2-15-e70418-s002.pdf-12-ENSG00000100292; CTM2-15-e70418-s002.pdf-12-HMOX1
Genes (23): TPD52L2 TANGO6 UBR5 PROCR VPS18 SLC7A5 JAG1 SRPX2 NOP56 IDH3B MTHFD1 AHCY NDRG4 PLTP MRGBP MYH9 TTLL12 SLC7A6OS MMP9 ADISSP PSMD7 RUBCNL RANGAP1

Column: CTM2-15-e70418-s002.pdf-13-ENSG00000104524; CTM2-15-e70418-s002.pdf-13-PYCR3
Genes (25): PITX3 ARRDC2 TGFB1 LILRA1 DNAJB6 ELL GNRHR NUDT1 DDX49 KXD1 CORO1C COPE PFN1 ALDOC GLRX3 ARMC6 SLC1A6 CCDC86 EBI3 GPI NPM3 MRPL4 GAPDH CYP27B1 DKK1

Column: CTM2-15-e70418-s002.pdf-14-ENSG00000112893; CTM2-15-e70418-s002.pdf-14-MAN2A1
Genes (27): PAICS SLC2A4RG PRXL2A EPS15L1 PLEKHG3 FKBP9 GIPC1 NCOA3 IRX4 CEP250 NDP ZNF706 H1-3 TNFRSF8 RBM19 OMD WNK4 KTN1 SDF2L1 GLT8D2 TMIGD3 TTPAL PKMYT1 TSHZ3 ADGRE2 CHST3 INHBA

Column: CTM2-15-e70418-s002.pdf-15-ENSG00000128228; CTM2-15-e70418-s002.pdf-15-SDF2L1
Genes (27): COLGALT1 ISLR CA1 AANAT CCNA1 NXT1 COL4A2 ITGB4 KRABD3 CPA4 MYBBP1A EIF5A ECSIT GFPT2 SLC38A2 GTPBP3 KRT17 SOX15 TNS4 DNAJB1 PDGFRA NIP7 RAB33A SDF2L1 ADCK2 PTPN22 LILRB2

Column: CTM2-15-e70418-s002.pdf-16-ENSG00000135094
Genes (25): CTSK CDH11 MYC CD72 CARD14 CCT7 UNC45A MARCHF4 STON2 ADCY3 GLIPR1 KERA PLXNC1 OLA1 BRD4 CIRSR NPC1 EIF4A3 SIGLEC10 CALHM2 ENTPD1 FASTKD4 ANKRD36 HAPLN3 RDH16

Column: CTM2-15-e70418-s002.pdf-16-SDS
Genes (24): ENTPD1 CALHM2 MARCHF4 UNC45A SIGLEC10 CCT7 CD72 KERA GLIPR1 RDH16 MYC CTSK ANKRD36 FASTKD4 PLXNC1 EIF4A3 ADCY3 BRD4 OLA1 CARD14 HAPLN3 CDH11 STON2 NPC1

Column: CTM2-15-e70418-s002.pdf-17-ENSG00000144583; CTM2-15-e70418-s002.pdf-17-MARCHF4
Genes (28): FBXL18 LPAR4 GSDMC HK2 FAM151B LRWD1 LCN1 MARVELD1 CCT6A PSTPIP2 ADCY8 GBP5 GRIA4 MARCHF4 MTERF3 ZYX NIFK COL8A1 ENTREP3 TYSND1 LY96 DSPP ALKBH4 PSPH HK1 MFSD12 LRP12 CCT5

Column: CTM2-15-e70418-s002.pdf-18-ENSG00000161179; CTM2-15-e70418-s002.pdf-18-YDJC
Genes (26): YDJC CCDC51 NXN EDIL3 SCRG1 DDIT4 PRMT2IP TUBA1C COL6A3 H1-4 SLC3A2 YWHAZ DCBLD1 RELL2 CTHRC1 LETM1 TMEM71 F2RL1 WFDC13 AIM2 GATAD2A IDH3A CDK5 ZNF385A PPBP HSPA4L

Column: CTM2-15-e70418-s002.pdf-19-ENSG00000168924; CTM2-15-e70418-s002.pdf-19-LETM1
Genes (30): TCAF2 GPR22 CDCA4 COL22A1 CSPG4 SFN CLEC7A ZNF282 ACTBL2 LRRC25 FAM222B DHCR7 SERF1A SAA1 NANP PGAM1 CCDC85B CLSTN1 CNTNAP2 FRMPD4 MN1 KISS1 ZNF280A UFSP1 CYTL1 FOSL1 GOLT1A ATP2A2 ANKRD36C HIC2

Column: CTM2-15-e70418-s002.pdf-20-ENSG00000176170; CTM2-15-e70418-s002.pdf-20-SPHK1
Genes (25): GINS3 FCER1A FAM20C KCNG2 SPHK1 MRGPRX3 CCR8 LMNB2 HCAR2 TRIML2 FOXC2 FAM91A1 KCTD4 ENTHD1 SUMO4 MPI HEPHL1 H2BC4 PITPNB ZBTB20 SACK1H TIGD5 CYC1 PLEC C3orf80

Column: CTM2-15-e70418-s002.pdf-21-ENSG00000183054; CTM2-15-e70418-s002.pdf-21-RGPD6
Genes (23): H2BC13 UBE2L3 GAS2L1 ARSI KIAA0825 HSF1 COX8C H2AC21 GPR141 H1-5 ALDH1A3 NKAIN3 HYAL3 THBS2 MAPK11 NR2C2AP RIPK4 H2AC20 THAP7 GJD3 GNB1L GRIN2A NF2

Column: CTM2-15-e70418-s002.pdf-22-ENSG00000188171; CTM2-15-e70418-s002.pdf-22-ZNF626
Genes (26): PCDHA9 SARNP H4C3 SACK1G TAS2R13 H4C11 COL15A1 ANKRD36B GPR21 H2AC13 NXPE2 SULF2 RFX8 LAMTOR4 H3C12 ANXA6 PRSS48 ZFP57 STMN3 SH2D5 TMEM191C TAS2R50 GPR52 SOWAHC ADA ZNF460

Column: CTM2-15-e70418-s002.pdf-23-ENSG00000214078; CTM2-15-e70418-s002.pdf-23-CPNE1
Genes (26): CCDC7 EIF5AL1 CCDC71L POTEJ EIF6 MPV17L2 POU5F2 GK3 BOP1 CLEC2L NFS1 H2BC3 HCAR3 UBA52 MTFP1 H3C1 H2AC12 TAS2R30 SIGLEC12 H2AC16 MMP12 UBE2L5 H2BC14 H2BC17 H2AC14 H3C11

Column: CTM2-15-e70418-s002.pdf-24-ENSG00000276966; CTM2-15-e70418-s002.pdf-24-H4C5
Genes (10): H4C2 H4C4 H2BC7 H2BC10 H2AC4 H3C7 TMEM191B H4C1 H3C3 H3C2
